Gene lists read by software from the paper's tables and supplementary files (Rummagene). Names were converted to human gene symbols, whatever the organism studied; row order is not kept.

Genes (208): MTTP PTGS2 IFNG DCAF5 NCF1 CAV1 MAPK14 MAP2 GSK3B CHRM3 CLDN4 CHRM4 APOB NQO1 DIO1 ADIPOQ CA2 CYP1A1 CHEK2 GSTM2 LTA4H SOAT2 AHSA1 CASP9 MCL1 HAS2 ACACA CXCL11 SREBF1 COL1A1 CYP3A4 CCNB1 CHRM5 CYP19A1 EGF IL1A CXCL8 PTGER3 HMGCR ADRB1 LDLR THBD CES1 SOAT1 CHRM2 ODC1 EGFR ACHE CXCL2 ESR1 PLAU PRKCB PRKCD BACE1 BCL2L1 DPEP1 UGT1A1 PSMD3 ABCG2 CDK2 CHRNA2 SLC6A3 CTSD PLAT MAPK1 BIRC5 SPP1 HTR3A NCOA1 TNF MMP2 HSF1 INSR IL2RA ACP3 PRKCA CHUK GRIA2 RB1 EIF6 AKR1B1 HSD3B1 HK2 ELK1 MAPK3 AR RASA1 CHEK1 AKR1C1 E2F1 RUNX1T1 AKT1 RXRB RASSF1 DUOX2 IL4 F7 POR ABCC1 IL6 PGR TEP1 STAT3 HSPA5 GABRA1 AHR STAT1 MMP1 NR1I3 BAX MAOB CCND1 VCAM1 CDK1 TOP2A GSTP1 TP53 IGF2 IL1B CCNA2 ADH1C ERBB2 PTGS1 HSPB1 NFKBIA HSD3B2 MAPK10 CAT PCOLCE HSP90AA1 FOS KCNH2 CXCL10 IGFBP3 OPRM1 RAF1 RELA F3 MAOA TOP1 CYP1A2 CAMTA2 HIF1A NR1I2 BCL2 COL3A1 OLR1 CASP3 MMP9 IKBKB CCL2 NFE2L2 MMP3 ICAM1 CDK4 NCOA2 ADRA2A ALOX5 ESR2 ADRA1B PPARA NPEPPS RXRA CDKN1A ERBB3 SLC6A4 HMOX1 BAD DPP4 PKIA PRSS1 SELE FOSL2 DRD1 GSTM1 FASN PON1 SLPI NR3C2 PPARD PPP3CA PARP1 AKR1C3 CD40LG SCN5A ADRA1D KDR GJA1 OPRD1 MPO IL10 RUNX2 FSD2 SOD1 SERPINE1 SLC6A2 CASP8 ADRA1A MAPK8 ADRB2 IRF1 CHRM1 CYP1B1 E2F2 MYC SULT1E1 CTRB1 PPARG
Column: 41598_2025_99055_MOESM2_ESM.xlsx-Sheet1-Supplementary_Table_S2_Intersecting_targets_summary

Genes (1669): ALPP EGF DOCK2 IL6R NME8 PAK1 ST18 APOE MID1 OTC BMP1 PTPRC PLAU COL6A5 ITCH KIF27 ADAM17 FGF18 PIGA HLA-DQA2 SHBG FIP1L1 ISOC2 ZMPSTE24 DIABLO ZNF687 SOX9 WNT16 CABIN1 PLAT MYD88 CD36 ADIPOQ TTC9 RPA3 SIK1 IL15RA KCNMA1 ULK1 RELN TAPT1 HSPD1 FKBP5 PIM1 DSP XCL2 NR1H3 SPHK1 IL2RB NTN1 COLGALT2 CEACAM4 LPCAT3 BCAP29 PPBP RTN1 KNG1 GORAB CHST11 NPR2 ADAMTS3 FGFR3 UTS2 TRAPPC2B TRAPPC9 SELE CLEC3B CCL13 TNFRSF6B BAG3 UFSP2 LTC4S GDF3 RRAD RWDD2B MAFB CAMK2B CLU SLC39A13 CCL18 CRTC1 TCF7L2 OPRK1 HSPG2 CHI3L1 ITGAV ANGPTL3 APOA1 LEP CEP97 PPP2R1A ENPP1 LGALSL S100A4 FBN2 GPC3 PGAP1 PCDH12 VEGFD SERPINC1 AQP1 SULF1 JAM3 CHST3 ZEB1 TYRP1 KLF2 EPYC DUSP5 ATG7 PTGER4 LOXL2 IGF1R TMEM167A DIP2C MMP10 B2M CHI3L2 IL4 CACNA1G MC5R DSPP IFRD1 TGFB2 TRAF3 MKX FBXW12 IFNL1 TRPV4 MEPE HABP2 HMGCR ASPM CD86 ITGB3 TP63 SBNO1 NIN LY96 B3GALT6 GRN DPYSL2 FOXD1 CCR1 KLRB1 GSTM1 MATN1 WWP2 TFEB AKR1B10 TIPARP CXCL11 ATF3 CBR1 IGFBP2 JUN SLC5A3 SHC1 VIP MMP16 GPI IL13 SIL1 SLC2A1 TLR3 GPR65 CLEC4A RPL26 CD40LG SCAF4 IGF2BP2 LRMDA CCL17 HFE PTEN NLGN4Y CSF1 IFI30 ARHGAP29 CST3 TRAPPC4 INHBB ANP32A SST KLF5 MAPK12 DDR2 CTDSP2 TAF1C SELL CASP3 UFL1 NPSR1 FGF4 FAP STAT5B P4HA1 BLNK SYK GLT8D1 PIK3CG EDC3 TXNRD1 LHX4 TRAP1 ELANE IL1R2 COL10A1 CD40 P4HA2 TNC PLEC SAA1 NID1 NME2 AR FBP1 ZFAND5 CD68 CIITA FASLG PON1 HMMR HYAL1 KIF22 ESRRA IL17A DOCK10 IL15 OGN TRAPPC12 TRAPPC1 PIEZO1 GSTP1 PDIA4 NGFR CEBPB CXCL10 CALM1 LMNA GNPTAB CSF3 SNAI1 CCDC102B THBS3 BTK TYK2 CYP27A1 ACTMAP HRH4 DERL1 ZNF671 FOSB NOTCH1 UBA5 PFKFB3 PDCD6IP OBSL1 FLT1 IGFBP7 MRPL35 PGF PARP1 PNMA8A PTK2B HGD EEF2 GHR DONSON BMPR2 CYP26B1 BRAF CD80 PALMD DAPP1 S100B GLB1 ANGPTL4 FGFR1 CCR3 PROKR2 SMAD5 RRAS DUSP8 IGFBP1 CTLA4 ROR2 TRIOBP LGALS2 HIF1A ST8SIA4 LPL ITGA4 SP3 FKBP11 HGF PTPRS MYH14 FKBP10 CSMD1 BIRC5 CTSS CCR2 IL36R ANGPTL7 TGFBR2 ALOX5AP OPRM1 BDKRB2 PGAM5 HTR2B CXCR1 LGI2 KDM4B OPRD1 XDH COG5 IL1B CD4 CCL16 SORL1 KIF20A PPARGC1A CCL25 HK2 TREM2 GSTT1 MAZ IRAK3 APLNR GDF15 FAS SLPI ADAMTS14 RPS4Y1 CORO1A TNXB GABARAPL1 ISOC1 PTGES KERA HMGA2 ZBTB16 RGS2 CHAD BPNT2 PPP1CB ROGDI CCL8 MEN1 PROP1 FTL JUND ADAMTS2 RAN MAFF GPX4 RETN LRCH1 AASS TPSAB1 WNT9A F5 SELP CD37 BGLAP SCN9A ANKH GZF1 BTG2 CCNL1 UCN LRG1 MUTYH ITIH1 PCCB IL17F LGR4 TK1 ANXA1 SEMA4D RXRB ADAMTS1 PIEZO2 ATP1A3 NMUR1 TFRC FBLN5 KDELR2 SEC24A SLC7A5 GALE EHBP1L1 ITGA5 PLXNC1 JPT1 ACADL COL1A2 APOLD1 RHOB MFN2 ATP7B CFL2 ADAM28 ACVRL1 ADAM15 MCL1 EXT1 CHST14 ENO1 FASN VCAN GGCX CHRD TTLL1 PKM IL1A TNFRSF11A TCIRG1 SMURF1 IL33 SLCO4A1 USP33 ANPEP BMP7 MEFV ATRIP MYLK AHSG LOX ACP5 MMP14 FRMPD1 SQSTM1 NOX4 TGFB1 TRAIP DNMT3B AHR IL34 GAS6 CALML4 SMAD6 BDKRB1 BMPR1B ADAMTS17 MYH7 JCHAIN DUS4L OTX2 CTSB THSD7B BDNF TNFSF15 S100A9 TRIP4 LMOD1 VIM HHIP IL11 PLOD3 MAP3K8 RPL17 SLC6A3 LTBP1 ABCA3 DNMT1 CNR1 SNRNP48 FLNA TBX4 CD44 F2 ADCY2 CCL11 TMEM129 LPAR1 MYH13 SAR1A UQCC1 PRDX5 CDC5L RIT1 TLR4 CD34 LTBP3 DOT1L IMMT IL1RN ALB CRLF1 GC GAA CCL19 CD14 HMGB1 C1QTNF3 CSPG4 DNTT HLA-DMB NREP MAP2K1 HLA-DRA NT5E STT3B CDKN2A NOS2 ADH1B KRAS TMEM51 IRF5 IGFBP5 MACF1 ALPL PDCD5 PRKN MMP17 RUNX2 METTL3 VEGFA CD38 NTRK1 SDCBP ICOS IL1RAP SLC38A8 MCAM PLAAT4 BSCL2 CP THRA RND1 TP53 FCGR1A KIT NFKB2 TNIP2 ADAM12 CDH2 GPR101 TPPP3 CDK5 SCG2 EEIG1 ACAN FBLN2 IL6ST SOX2 AIF1 TNFSF12 FILIP1 MET CYP19A1 HK3 SLC26A2 NRAS TIMP2 C5AR1 PLEKHA7 IL22RA1 RHOH CXCL6 DLGAP5 CRISPLD2 OXT FSTL1 PACSIN3 SLC39A8 PNOC PRKCA FOSL1 CLCN7 SLC45A2 CCDC134 TRAF2 NPC2 CRHR1 CCL22 DCSTAMP MTUS2 IL3 ATF6 LRP6 YWHAQ COL20A1 FCER1A IL10RA PTGDS SPRY2 SHOC2 GAPDH LRP5 F8 HESX1 GAP43 PTPN11 PIGW KCNQ2 PTH ONECUT2 HSP90B1 CCN3 PRKAA1 SMAD4 SPRED1 CCR5 SRCAP DENND1B SHOX TNFRSF11B NKG7 IL18R1 FGF21 UNC5B PAX1 DUSP2 H3C3 ADA LST1 LGALS3 CRY2 DLX3 PNRC1 IKBKB FNDC4 GSTK1 CXCR2 JUNB DUOX2 TMSB4X FAM107A NOS1 IFT57 KDM5D FGF10 ACKR1 MAP2K6 MYO18B SMAD2 EDNRB ESR2 SFTPC PLOD2 GZMA HRH2 IL23A THY1 CBL KIF21B VCAM1 ABLIM1 SPCS1 MMP28 GREM1 ADAMTS5 YAP1 CCL14 MRAS CILP FANCF LEPR HAS2 LTA PAPSS2 ACTG1 XRCC4 TIMP1 ETS1 CAV1 MIA3 IGLL5 CXCR6 L3MBTL2 GPRC5A GADD45A SPARC SLC18A2 MEOX1 HOXA1 GBA1 MXRA5 HPX SKI PER3 FOXP3 TLR8 GADD45B FTO PSMC3 CD27 HTRA1 DPEP2 COL2A1 CMKLR1 IKBKE CXCL3 GSK3B SOCS3 SERPINA1 BAX SP7 LTF NDC80 PLAUR SMAD3 CCK ELOF1 MS4A1 CAST LIPA EREG RARRES2 LACC1 HLA-DMA ITLN1 MAOA TFAP2A NFIL3 MGAT4C VDR NOG CCN2 PDPN MTHFR IGFALS SFRP4 PRG4 XBP1 KLF6 TGIF1 IHH NUCB2 PDCD1LG2 CANX ADGRG2 USP50 CNR2 CYP1A1 HLA-A DEPP1 GZMB XYLT2 LRRK1 BMPR1A BMP6 FBN1 AP3D1 C1QTNF12 BCL2 RPE65 SDC1 B4GALT1 ADRB2 PHKA1 CRTAP OSM LVRN AKNA IL17RA CRP OTULIN HMOX1 SDC3 SLC25A27 SERPINH1 IL6 GUSB PLA2G2A HYAL2 CFAP96 RHOBTB1 PRSS56 MAP2K7 CSGALNACT1 DKK1 PLA2G3 SOCS1 LRRK2 TGIF2 TPR TNFRSF1B KDM6B ORAI1 IL7R CDKN1A SLC35D1 TWIST1 EVC UFM1 FOXE3 SOD2 CRYAB TRAPPC10 NPR3 PKDCC TGFB3 COL18A1 OLIG3 PTHLH STAT4 SCARB2 DDX21 IL1R1 INHBA WTAP CD163 NPAS2 IL18BP C3 NLRP1 IL22 TLR5 MC1R TYR PCMTD1 TBX22 FCGR3A TLR1 SYVN1 LAMB1 TMED2 PTGES3 TRPV6 MYDGF AGER PPP1R16B TRIM2 SFTPA1 ECM1 FKBP14 DDR1 GDF6 ACACB TRIB3 DIO2 CASP8 CSF2 UCP2 MMP3 YY1 TRPV1 CENPP CTSD BHLHE40 FOXO3 TGDS GH1 DYRK3 WNT5B RND3 NR1D1 LHX3 COL12A1 SPON1 CXCR3 DDIT4 DERL2 MALT1 CILP2 SEC23B SEMA3A SLC35F5 MMP8 CD47 HDAC1 HSD11B2 ASTN2 PALM IL24 ADAMTS8 PSEN2 OCA2 CCR7 H1-4 S100P MT1M MKRN2OS TWNK TFF3 NUDT1 ACTA2 LOXL1 TREM1 ADAMTS15 RRM2B ZBED8 FBXW7 BMP3 C3orf70 NCF1 MFGE8 QTRT1 TNFSF13 FGFR2 PARD3B IL18RAP PIK3R1 ENG INS ANOS1 ABCB1 CYBB S100A8 MAT2A GNAS POR STC1 EZR NR4A3 POMC MVP ADAMTS7 SMPD1 NRCAM APOB FGF5 CCN4 CKAP2 LIF POU3F3 ASAH1 ETFA GALNT13 PPP1R15A FZD8 CSTA PECAM1 ATF2 NRGN NPL MCF2L RGS16 GLRX IL1RAPL2 COL9A2 KLHL4 DKK3 LDLR PTGS1 POLR1A BGN TRAPPC3 CXCL13 CIRBP NLRP3 TCF4 CCAR2 CD3D CXADR RUFY2 SDC4 GPT SLC26A4 IL21 P3H3 SOS1 CXCL16 SCRN1 TCF7L1 CBLB SFTPB MAF HBB PLEKHM1 TH BACE1 YWHAE FGF2 SLCO2A1 CRIP1 TPI1 LY86 SOD3 MAPK14 DDRGK1 HSPA5 NFKBIA DLX5 KIF21A FGGY RP1L1 KLF9 OCRL MAP2K2 FGF8 ADAMDEC1 PDHA1 TRAPPC13 TMEM38B LONP1 BCL6 SUB1 CYP27B1 CCN1 FGF20 COL6A3 BMP5 CXCL9 DCN ADAMTS4 GLO1 PYCARD USP9Y AZU1 TUBGCP6 IBSP CTNNB1 IFIT1 CHRDL2 IGK SAA4 MAP1LC3A MCOLN1 SOX8 MZB1 IL7 NF1 ALDH1A2 NFKBIL1 FGF6 AKR1C1 COL27A1 CTSL TMPRSS6 SERPINB5 HADHA COX5A POSTN KCNN4 KEAP1 IL27 MUS81 TRAPPC5 RELA GOLGB1 F3 PLCD1 COL3A1 CUL7 GHSR PRKAR2B ADA2 CCL20 COL11A2 POU4F3 RCN3 GPR18 DMRT2 APLN SPRY1 GASK1B SLAMF7 MMP9 KLHL29 FGF1 AGTR1 RPGR TUG1 KCNJ11 CAPG AKR1C2 PADI4 LGALS8 TET1 HS3ST3A1 UGDH HAPLN1 ADAMTSL1 SOD1 TLR2 SUPT3H FNDC5 OLR1 ALK IFNG P2RY13 PKIA SAA2 CBS BTN3A3 IL18 IL2RA XYLT1 NCOA3 CXCL5 HSPB1 CRTAC1 ABCC3 MAP3K9 VTN MMP13 NT5C2 SGCG MTHFD2 LZTR1 FCGR2A PTGS2 CRELD2 LTBP2 DVL2 MMP12 TXN BMP4 DYM TRAPPC11 NDUFV1 ERAP2 TGFA FGF23 SGSH ANKRD11 EIF1AY DEAF1 CMKLR2 JAG1 TMEM106C IRS2 CRY1 VEGFC OPTC HDAC2 KDELR3 SLC17A5 GSR B4GALT7 CD52 HLA-DOB GPR22 CHRNG EZH2 IL2 OLAH MGP FOXC2 NR2E3 SPRED2 P4HB USP53 PSTPIP1 IGF1 LIPC DNAH8 RTP4 S100A12 SMURF2 NR4A1 MIF PTX3 RBFOX1 FZD2 HSD11B1 TOP2A MMP7 DNAH10 PRKG1 TRAT1 ANGPTL2 SEC23A SIRT1 TRPS1 ANGPT2 LAMA5 GLA CAPN2 PPP3CA CALCA MTOR NCOR2 PDK4 MYH11 PTH1R BBC3 FOXM1 FRMD7 FMOD CS EGFR CHUK AKT1 LEF1 PITX1 GLS PSEN1 STK4 SERPINE2 IL32 ACE HMGB2 ARHGAP25 CC2D2B CREB5 CFLAR EFEMP1 SERPINA4 SERPINA3 CD247 CD2 PPARG STAT3 TRAPPC2 MMP2 EIF4G2 NHERF1 CAMK2A SC5D CEACAM16 IDUA TNFSF14 LOXL3 DMP1 EGR1 IL10 RAF1 SLC2A14 ST8SIA1 PTGER2 CLIC1 PLIN2 SOX5 CCRL2 PRL P3H1 ZFP36 LGALS9 RGS13 HSPA4 TLR9 HAVCR2 FOXO1 FRZB CXCL12 PDE4B HSPA1A AIM2 BTNL2 COMP SUMF1 EYA1 MRC2 TRAPPC2L DDHD1 CPT2 FLNB ACTB THBD TRIP11 LAMA2 SLC24A5 GALNT15 TNFAIP6 DNAI2 TTR SIRT6 CAT CCN6 KIF11 MAPK3 CFI OSTM1 CRH SOST PTPN22 TGM2 LAMP1 GHRL IL9 DIO3 PRELP SMAD9 SLC16A7 ELL2 NUPR1 MAPK8 LCK PROCR PITRM1 FGF16 TRAF1 ITGAM ESRRB LRRC15 BMP2 CTSG SREBF2 HIF3A MAP3K5 SERPINB2 EFEMP2 SOX4 TLR10 TSPO NCALD ITGB2 KCNK3 ANKRD55 PIK3CA CCL21 NID2 IGF2 SNX10 MECP2 E2F1 HLA-DQA1 MAPT CTSK IER2 RECK TNFAIP3 DPEP1 TNF DHDH CENATAC AQP9 DPP4 NR3C1 LAMP2 TSKU CEP55 PLA2G4A MPO CXCL2 ADAMTS9 SEL1L3 TACR1 NAMPT CXCL1 IL33R PDE6H IL5 LRP1 DRD2 ABCA1 HAS1 SLC2A10 PHEX HLA-B CASP1 MSN CASR IRAG2 COXFA4L2 TIA1 BAG6 DNMT3A SLC2A3 ARC SOX6 PRICKLE1 RAC1 UFSP1 CCL2 SUPT20H NPPC METRNL MZT2B IL38 B3GAT3 OFD1 HIBCH CCZ1B SLCO5A1 MYC PTPN2 ACAA2 GDF5 HP CD244 MRC1 HLA-DRB1 DPT AOAH HTR2A EMILIN1 OPA1 ITGB1 SIK3 RAD54L TRIM14 FBXO21 PLA2G6 SBNO2 SDHA TIMP3 PCSK6 IL12A ADIPOR2 AREG COL4A1 TREH STAT1 COL5A1 TGFBR1 HRAS SLC11A1 MSTN MFAP4 TYMP NR1H4 CYCS MMP1 SOS2 NFIX IER3 SLC23A2 DUSP1 KCNJ5 COL1A1 TGFBR3 BRD4 MAPKBP1 POU1F1 SFRP1 TENT5A CANT1 TRAPPC8 NDUFS8 NGF F2RL3 HLA-DQB1 WNT5A THBS1 PNMT MYOM2 AIP ALCAM SYNE3 SATB2 CREB1 NCAM1 CXCR4 CSF2RA KPNA2 PSMB1 FOLR2 HDAC9 CXCR5 ZNF440 COL5A2 CXCL8 TRIL IL16 COL4A5 ADM LGALS1 ICAM1 TAC1 PLOD1 HLA-DPA1 GLI2 FOS ALOX15 NPC1 EDN1 KCTD13 MSH6 CDC20 IL36A PRDX3 WASL DSTN SERPINE1 ERG TFPI2 P3H2 COL5A3 CHST7 HDAC4 FBLN1 TRAF6 AXL KL SERPINA5 ALKBH5 COL9A3 CCL5 FMO1 SCRG1 SRF PRG2 SP1 PTN ESR1 ATP6V1B2 TAGLN CX3CL1 CLIC4 MAP2K4 CCL4 CCDC8 ADAM10 MAPK1 MMP19 EPAS1 FGF7 NFKB1 IFNB1 GRHL3 SMAD7 COL11A1 PMAIP1 CDK5RAP3 TNFRSF1A BLK VAMP8 TSPAN2 PREP ADIPOR1 AEBP1 CYTL1 SLC22A4 LTB RIPK2 FGF17 TDO2 PSAP LRP2 FTH1 GPD1L SPG7 PARK7 GLIS3 TNFRSF17 FABP4 NPY GHRHR IL37 TNFRSF10A FLRT2 CCR4 TRAPPC6B IDH3A HLA-DQB2 ACO1 LRRC17 ADAMTSL4 GPR143 SOX3 POLG FGF3 PTH2R LAMA3 MST1 F2RL1 ERV3-1 DUSP4 CALM2 CYP4B1 NOD2 HPGD COL6A2 NOS3 SUCO BMAL1 AGTR2 FFAR4 FAH SFTPD SLC40A1 GPX3 CBX4 WNT3A PBRM1 TNFSF11 NFE2L2 APOD TLR7 LMX1B GJA1 DKK2 FOSL2 ITGB5 COL9A1 FGF9 CEBPD NAGLU HDAC3 SMO GOLM1 ZNF469 CCL3 HDAC7 CCR6 NLGN4X PLS3 CA2 IL4R CHADL PRDM5 FGF22 BNIP3 CLCN5 CSF1R DDX3X MATN3 NEDD9 NR4A2 TNFSF13B PDE10A NELL1 COMT PEPD CLDN5 KLF4 KLF13 EDIL3 IDH2 TRAPPC3L MEST IPO8 TRAPPC6A SLTM NLRP12 SLC9A5 IGFBP3 C1QTNF9B IGH HBP1 BSG SPP1 MFAP5 CEMIP CYBA GAMT SAMSN1 IDS F9 TIMP4 CCND1 SLC34A3 ALOX5 UFC1 ACSL4 CDH11 PGR CARD16 EBLN2 ZC3H11B ELN COG4 PTK2 ASPN GALNS NLRC5 NACA2 FN1 CALCR LUM ADCYAP1 AK4 GNL3 RAB33B CX3CR1 LCN2 SNIP1 UCMA VDAC2 VWF CYP24A1 ESD HBEGF HLA-DPB1 ACVR1 C1R DDX3Y KCNQ1 ANXA5 MYH3 SLC19A2 STT3A
Column: 41598_2025_99055_MOESM2_ESM.xlsx-Sheet1-Unnamed_1

Genes (112): NFKBIA CCL2 SOD1 HSPB1 IL4 MAPK1 ALOX5 CXCL10 ADRB2 GSTM1 PPP3CA CYP19A1 GSTP1 MMP3 MMP1 CAT TP53 RAF1 VCAM1 RELA ESR2 FOS SPP1 OPRD1 AKT1 IGF2 PARP1 CAV1 TOP2A SERPINE1 PKIA MMP9 EGF IL1B STAT1 HMOX1 CYP1A1 BCL2 PTGS1 MAPK8 TNF HSPA5 OLR1 HAS2 CA2 CASP8 SELE MAPK3 PTGS2 IL10 PGR NCF1 BAX HMGCR MAOA MCL1 CXCL8 IFNG PPARG CXCL2 IL2RA BIRC5 MMP2 MPO STAT3 CXCL11 GJA1 AKR1C1 ICAM1 COL3A1 FOSL2 CTSD IL6 GSK3B MAPK14 SLC6A3 CASP3 CD40LG THBD DPP4 LDLR IGFBP3 PLAU E2F1 CDKN1A IKBKB F3 COL1A1 IL1A PON1 NFE2L2 EGFR RXRB APOB AR PLAT ESR1 OPRM1 FASN AHR DPEP1 CHUK RUNX2 HK2 ADIPOQ MYC DUOX2 HIF1A POR PRKCA CCND1 SLPI
Column: 41598_2025_99055_MOESM2_ESM.xlsx-Sheet1-Unnamed_2

Genes (5): STAT3 MAPK8 IL6 TNF IL1B
Column: 41598_2025_99055_MOESM5_ESM.xlsx-Sheet1-Supplementary_Table_S5_MM-PBSA_analysis

Paper: PMC12120015
